Gene lists read by software from the paper's tables and supplementary files (Rummagene). Names were converted to human gene symbols, whatever the organism studied; row order is not kept.

Genes (144): A1BG, A2M, ACTB, ACTG1, ADD2, AFM, AGT, AHSG, ALB, AMBP, APCS, APOA1, APOA2, APOA4, APOB, APOC1, APOC2, APOC3, APOD, APOE, APOF, APOH, APOL1, APOM, ATRN, AZGP1, B2M, BTD, C1QA, C1QB, C1QC, C1R, C1RL, C1S, C2, C3, C4A, C4BPA, C5, C6, C7, C8A, C8B, C8G, C9, CD5L, CEP126, CEP128, CFB, CFH, CFHR1, CFHR2, CFHR3, CFHR5, CFI, CFP, CLEC3B, CLU, COL6A5, CP, CPN1, CPN2, CTR9, ECM1, F10, F12, F13B, F2, F9, FBLN1, FCN3, FETUB, FGA, FGB, FGG, FN1, GC, GPLD1, GPX3, GSN, HABP2, HBB, HBE1, HBG1, HBG2, HP, HPR, HPX, HRG, IGFALS, IGFBP3, IGLL5, ITIH1, ITIH2, ITIH3, ITIH4, ITPR2, JCHAIN, KLKB1, KNG1, KRT1, KRT10, KRT9, LAMA1, LCAT, LGALS3BP, LOC102723407, LPA, LRG1, LUM, ORM1, ORM2, PGLYRP2, PLG, PON1, POTEE, POTEF, PPBP, PROS1, PROZ, PZP, RAD54B, RARRES1, RBP4, RGL4, RPS6KA2, SAA4, SELENOP, SERPINA1, SERPINA3, SERPINA4, SERPINA6, SERPINA7, SERPINC1, SERPIND1, SERPINF1, SERPINF2, SERPING1, SPATA13, STRN, TF, TTC23, TTR, VTN
Column: DataSheet4.csv--Gene_Name

Paper: PMC13672565
